Paper: PMC7788944
Source: Rummagene, which extracts columns of genes from supplementary tables. Genes are given as human symbols even where the study used another organism, and not in the table's order.

Column: 12920_2020_Article_841.nxml--Closest_gene
Caption: reduced suppression of glucagon during the first 30 min of the OGTT (Beta − 0.**2**)  Genome-wide significant and suggestive loci for dAUC 0–30 min of plasma glucagon levels during an OGTTMARCH1PRKAG2/GALNTL5ERCC6L2CDH7CACNA1EGABRG2HS6ST3RASGRP1POU3F2FUT8
Genes (9): CACNA1E, CDH7, ERCC6L2, FUT8, GABRG2, HS6ST3, MARCHF1, POU3F2, RASGRP1
